Paper: PMC11906366 (part 2 of 2)
Gene lists read by software from the paper's tables and supplementary files (Rummagene). Names were converted to human gene symbols, whatever the organism studied; row order is not kept.

Column: 41556_2025_1626_MOESM4_ESM.xlsx-Fig3f-gene
Genes (24): POU2F2, STAT3, CMTM6, STAT5A, IFNGR1, STAT1, CD86, CAV1, SMAD4, NFKBIA, PDCD1LG2, IRF1, IFNGR2, UBE2L6, ATF2, STAT2, TNFRSF14, MYC, CUL3, IRF7, ETV7, JAK2, SPI1, BRD4

Column: 41556_2025_1626_MOESM4_ESM.xlsx-ED_Fig1b-gene
Genes (25): RAN, ALDOA, POLR2H, SEC61A1, RPL9, HSPA9, DBR1, RPS18, RPS15, BCR, RACK1, DUT, CAD, CDC23, GINS1, ATP5F1E, POLR1D, GATA1, HSPE1, TUBB, COX11, RPS14, HSPA5, EIF2S1, MTOR

Column: 41556_2025_1626_MOESM4_ESM.xlsx-ED_Fig1c-gene
Genes (24): MTOR, CDC23, CAD, RPS14, POLR1D, RAN, RPS18, RPS15, SEC61A1, BCR, GATA1, POLR2H, RACK1, HSPA5, RPL9, ATP5F1E, TUBB, COX11, ALDOA, DBR1, HSPE1, DUT, HSPA9, EIF2S1

Column: 41556_2025_1626_MOESM4_ESM.xlsx-ED_Fig5f-gene
Genes (1904): TIMM50, MIX23, C21orf58, EZH2, CCNB1, NUB1, MRPS15, PKIG, MRPS18C, ESYT2, MED13, A1BG, MYB, EGR1, MTIF3, LIME1, TECR, HELZ, POP7, POLR3K, LINS1, STK4, ZFP14, MTHFD1, ZNF740, XRCC2, ADD3, EXOSC2, ATP5MC3, MTHFD2, STAT1, REX1BD, BLOC1S4, ITGA4, CENPW, GAK, RPL14, LUC7L3, S100A10, SLC25A6, HIPK1, SDF2L1, HNRNPA1, PPAN, GINS2, SQSTM1, ZP1, LCP2, GSR, UTP3, MZT1, BRD1, NIPSNAP2, SMS, RPL32, CEP78, SRGN, CSNK2B, MACF1, NSMCE4A, RPLP2, CSKMT, DHX29, DDIT3, ANTXR2, SLIRP, MYBL2, PSMD14, XPOT, VPS29, GVQW3, AKR1B1, HECTD1, NUCKS1, HNRNPR, NXF1, RPL23, YTHDF3, TNFAIP8, IGLL1, CALM2, ANKRD49, PHF20L1, DAZAP1, FOXP1, NSRP1, COTL1, PCLAF, FOXM1, RABGAP1, CDCA5, RBM48, UQCRB, LGALS1, SRPRB, PA2G4, ABCE1, CARS1, EMC7, LAIR2, TOP2A, RBBP6, HMGXB4, RPS27A, ACTL6A, RESF1, SLA, CMTR2, ATP5F1B, MYO9A, RYK, TPX2, DNAJA2, AMZ2, NCAPH, ZC3H6, ATG4B, GNAQ, PSAT1, GLG1, APBB1IP, AFF2, RBM23, CNPY2, NOC3L, SRP54, APEX1, PPARA, GSE1, MAN1B1, GIMAP1, ZFPM1, RAF1, ZC3H13, SLC48A1, CD3D, AKAP13, MCM6, MFGE8, AURKB, PRKCA, MACROH2A1, ATG12, TMEM126B, ELOB, PRORP, MZB1, TRIP12, POLR2K, SURF6, CEP120, NEK7, CDC34, RAB1B, CWC25, MIA2, UBE2T, BCL2A1, ZNF226, BAZ2A, CCDC88C, ZBTB16, PDCD5, BZW2, CAPZA2, NT5DC1, CFAP298, SLC7A6, NABP1, IFT20, MORF4L1, CDCA3, SAFB, DDX24, NPM3, NXT1, IDNK, MMADHC, CELF2, VDAC3, CDKN2D, CCDC167, ZNF518B, EFR3A, RBM5, PAK2, GAR1, RNPC3, HNRNPK, RPS17, SEM1, HMGB1, RPS25, SRSF7, TRIP11, PSMA6, USE1, GNG4, UBA52, HERC1, GAS7, CLIP4, UTP23, POU2AF1, SLBP, STOML2, REL, ADORA2A, SEPHS1, COX5A, CZIB, CDCA2, SLC25A3, RPL39L, NIN, POLK, PLP2, TEX30, MT-ND2, TMED7, MVD, UBB, KIF15, UQCRC2, POMP, EPM2AIP1, SEC31A, DNAJC4, DNASE1, DYNC2I1, TYMS, RFC5, SRSF2, REST, SNRNP48, GPATCH2, IDI1, SNRPA1, TMEM70, VPS18, MIS18A, H2AZ2, MID1IP1, SOCS1, BNIP2, CHEK1, NT5DC2, MRPL15, ACBD6, SRSF3, RPP30, CD48, ACLY, TAF9, MAP1A, ZPR1, CLEC2B, DDX6, ZC3H14, SHPRH, FYB1, NDUFS5, RRM2, PIAS1, FKBP8, PMS1, NUF2, RNF181, RPS7, NME1, MT-ND4L, EXOSC3, KIF14, DNAJC16, DPM3, PIBF1, SETX, LTO1, AQP3, BOD1L1, DYNC2I2, PPIB, ARL14EP, KRCC1, PSMB3, MDM4, CST7, NRDE2, ITGB3BP, TMCC1, RPL19, RPL21, RCC1, RPL10, PSMB6, ATP5MC1, PCMT1, MRPL4, SERBP1, MSN, FAM89B, UBE2C, NFATC1, NEK2, MIA3, FDFT1, MKRN3, NMRK1, HLA-B, ZC3H15, GZMB, UPF2, TMEM97, ACADM, SGO2, DCPS, PMEPA1, SRRT, CD47, CBX3, ORAI1, SPDL1, HMBS, MED30, ANKRD26, NMRAL1, NFU1, TNKS2, PAXBP1, APEH, SP110, KLF13, EDEM1, ZNF33B, ZNF699, CTSD, KCTD5, PABPC1L, ARMH1, SFT2D1, ARF3, RC3H2, TUBB4B, EMG1, FRG1, KLF10, FIP1L1, LIG1, MRTO4, SLF1, IREB2, MRPL46, RBM8A, ANAPC16, TSPAN5, WDR76, TMEM107, CELF1, PRRC2C, SARAF, TPR, ZNF326, HMGN3, SLC2A11, TTC17, OXCT1, PNN, TTF1, CNOT11, TAF7, STARD3, SPCS3, EID2, ANKRD46, NDUFAF2, RMDN1, DDT, HPRT1, PNISR, PAG1, DNAJC30, GOLGA3, ADSS2, DCUN1D5, MRPS9, PRELID1, MYL5, CORO1C, IL6ST, DSTN, ZNF12, SMIM20, SPPL3, CTPS1, CUL3, PBK, CRK, TRIM52, UQCR11, ZCRB1, HDLBP, COA1, SF3B1, TIMELESS, KMT5B, SLC52A2, ZWINT, SFPQ, AKAP8L, GOLGB1, ZNF567, PAXX, MOB3A, MRPL47, AAK1, BARD1, GTSE1, SLC20A2, FAM111B, NSMCE1, ELOVL5, SLC25A5, ITSN2, CCT7, SPCS2, TMEM50B, COX20, SDHAF1, CARHSP1, KNSTRN, CD84, SSX2IP, ZNF706, DNAJC15, SKA2, FAM13B, STAU2, GLO1, SRA1, PPP6R2, CERS6, TFDP2, TAX1BP1, AMD1, ADRM1, SNRPA, RPS3A, ZBTB1, PSMG1, CEP104, TAL1, SMC4, GMPS, H2AC20, SP140L, RPS6, ABI2, VEZT, CNOT6L, GGH, ATP9A, CCNT1, PPP1R15B, CLK1, PPCS, EBP, FAM117A, CEBPG, GALNT6, RBX1, ZNF830, ESCO2, C18orf32, PTGER4, BPNT2, PDIA6, PCCB, BBLN, ABRACL, TOMM7, RAN, DNMT1, FAM120AOS, HDC, EXOC1, HMGA1, TMEM131L, NOPCHAP1, MIF, MIEN1, RANBP1, HMGN2, MT-CO3, UXT, PSAP, RASGRP1, HMGCR, TRMT6, ARPP21, HP1BP3, INPP4A, DDX39A, PPP1CA, CCS, SLFN5, AFF4, PSMB4, CDK1, TNFRSF12A, USP14, RPL15, PSMC3, RPL7A, GYPC, UBL5, PPP1R18, HNRNPH3, NF1, RMND5A, CORO1A, MESD, CD40LG, TPM4, ANGEL2, PDHB, SNRNP35, GBF1, C11orf96, UQCC4, BORCS7, TMEM14A, CD2, DLGAP5, NDUFB7, ADISSP, PHACTR4, CAPG, HSD17B7, MRPL51, EEF1E1, MYO7B, CUL1, IFT25, ZNF431, H3C12, PHF5A, GON4L, EBPL, NUDT1, MT-ND1, BCL2L12, PAFAH1B3, TAF1D, MIS18BP1, CEP152, NHP2, STIP1, TNRC6A, YBEY, UBR2, RBM26, HSPD1, CENPA, RNF168, POLG, NDUFV3, PNRC2, HBEGF, WDR45B, ANXA1, GPAT4, PARPBP, ZBED8L, ARRDC3, MCM7, SGO1, NOM1, C21orf91, AURKA, HSP90B1, ATF7IP2, PARVG, MT-ND5, MRPL11, MRPS25, NR4A1, ANKRD12, SH3BP5, SCD, GUK1, IGF2R, LDLRAD4, EMP3, DEXI, FNBP1, IFNAR2, TMC8, PUM2, RPS8, TBCB, MKI67, XPA, SNRPN, RTCB, YRDC, PRP4K, SQLE, KRR1, MAP2K2, ATF4, RAD23A, JADE1, SNRPE, DESI1, CENPK, STAT5A, SUPT16H, COPRS, MRPS23, CCDC59, ELOVL4, SHMT2, ARIH1, AHSA1, ROCK1, PMF1, TOPBP1, SLC3A2, CTSG, STAG2, FOS, RPAP2, PTGES3, PSIP1, GSPT1, PRDX3, HNRNPAB, LRRCC1, POLR1H, DBF4, GLRX, ZSWIM8, SIVA1, CDC45, CD69, C9orf40, GNG5, SLC7A1, FAM111A, ETNK1, PHF19, KNL1, PRDX6, CCDC92, SP2, TUT4, CYCS, CDKN1B, RPL41, CUL5, SEPTIN1, KMT2E, MEAF6, CNOT4, FADS2, CAPZB, KIF22, DHCR24, GPATCH8, NDUFAF3, GADD45GIP1, AUP1, SMG1, TPD52, CYBC1, IGF2BP3, ZNF24, H1-10, MT-ATP6, ELMO1, RDH11, LYAR, DNAJB14, RBBP8, WASL, SLC7A5, PALM2AKAP2, CLTA, TRIM23, TOX4, SH3TC1, DYNLT2, DTL, RAG1, NTAN1, ZFTRAF1, SRP72, KIDINS220, TOMM6, TCOF1, FIBP, TXN, GATAD2B, ZBTB48, PDSS1, NASP, GALNT2, TUBB, NFYB, SET, ZNF382, PPP1R10, XBP1, BRD4, NIT2, DIDO1, HMGCS1, YWHAQ, ATP5ME, H1-2, ERBIN, RB1CC1, USP9Y, RPS26, PAN3, TMED4, KIF18A, PTP4A2, MRPL22, NDUFAB1, CFL1, JUN, TRIM8, HMGB3, LARP7, NUDC, SERP1, MIB2, TRPM7, MCM3AP, SKA3, ATOSA, LSM6, NDFIP1, USP8, JARID2, CNTRL, LRR1, HSPB1, PRIM1, ARID5B, ZFP36L1, BTF3, ZNF652, TGOLN2, STK16, MYL12A, MT2A, AAMP, R3HDM2, UBE2E3, EIF2S2, SIX6, CCDC91, EPRS1, GNL3, EEF1B2, ANP32A, TIPIN, TTC14, ZNHIT3, DUSP2, BCL7A, THYN1, CYB5B, RBM33, LSM7, HIRIP3, DTYMK, CKAP2L, CAMTA1, TYW3, FLNA, CREBZF, OXLD1, CDK5RAP2, YWHAH, TPRKB, IRF1, LRP12, MAP2K3, KHDC4, PGAM1, APOBEC3G, PAICS, XRRA1, LSM3, POLR2C, EIF1AY, SMIM14, FXYD2, FDPS, H2AZ1, TMBIM4, CDK2AP1, PAK1IP1, CCT8, MRPL37, BCCIP, TMPO, ZNF264, RNF216, RBM3, WDR12, LEO1, JMJD1C, VRK1, KDM5A, UQCRH, SFXN3, ZFC3H1, SNU13, NCAPG, SMCO4, CDK4, RPL4, DYNC1LI2, HINT1, HACD1, IMPDH2, RPS21, PIGM, EID1, FLNB, HSPA9, PIP4K2A, HSPA5, FBLN2, JPT1, EIF4EBP1, WASHC3, RPE, SEC31B, CCT5, ZBED11, TRIM73, MATCAP2, BUD23, CDC20, DNAJA1, ZFR, ADAR, PGAP6, ACOT13, POLR2L, ICAM2, ARHGEF1, SHKBP1, UBE2H, PSMB1, CCT4, NDUFA6, SMIM7, WBP11, RPL34, GLUL, KIF11, MOAP1, CDT1, NDUFV2, DDX21, C14orf119, SCAND1, HMGXB3, SSB, BRIX1, HAUS1, GMNN, PSME2, APH1A, CKS1B, ZNF217, SAT2, CHSY1, LTN1, SLC27A5, UBE2N, TENT2, ORC6, STX16, CTNNBIP1, CCDC34, PTPRC, DDX52, CDK13, CYFIP2, DMTF1, ICE1, DDX17, SNRPG, MCL1, KDM5B, RIF1, DGKZ, PAFAH1B1, SETD2, APOL6, CALR, GGNBP2, CASTOR1, ZNF292, RPLP0, RPSA, PPP1R12A, MRPL17, ARHGAP11A, CD27, ITM2B, SRPK2, HRAS, CDK11A, HCFC1R1, DUT, POLR2A, UBE2W, CTDP1, RIC1, CSTF2T, BLM, MCM3, ZNF580, EED, CENPU, TRNAU1AP, TACC3, DNAJC9, CCT3, KRI1, PPTC7, AAGAB, SRI, IFNGR1, TIMM29, BTG3, DYRK1A, GLIPR2, HNRNPM, PCNX1, TINF2, BLOC1S2, GTF2H3, FARSA, PFDN2, MAGOHB, POLR2J3, UBFD1, PPP6R3, MT-ND4, USP16, ETHE1, CTNNBL1, VDAC1, GSTO1, BBS7, TRIB3, SFSWAP, CD3G, INO80E, RPA2, MXD4, TMEM41B, PRXL2A, FEN1, BIRC5, LSAMP, CHD1, SLC39A7, KIF2C, NAA20, PHYH, SEPTIN6, TRAPPC2L, ATP6V0A1, SLA2, ATP6V1E1, PRKCQ, BDH2, PURB, TMEM238, ATM, SENP5, PSMD8, IL16, RSL24D1, MAD2L1, SAP30, SUDS3, GALNS, LSM4, DGCR6L, NEDD9, DCTN5, TSPOAP1, SMC2, HAX1, EGR2, ACAA1, RHOU, H2AC25, ENY2, SEPTIN2, MPG, PSMA2, CD52, ITM2A, GIPC1, ENDOV, MND1, REXO4, RTN4, FAM169A, RRAGA, MCM10, EIF4A3, ZMYM2, ZNF654, PEX13, ECT2, CNN2, SUGP2, UCK2, MRPS7, RPL6, RPL38, ZNF638, CENPV, NEK9, ZNF224, COMMD8, USP3, CENPH, CCM2, PSMB2, ZNF160, PSMA5, ZNF276, PSMB5, RPS19, LGALS9, RPP21, ISOC1, AK9, PAAF1, LIMD2, MRPS26, RNASEH2C, JUND, PRDX1, ARMC1, GPS2, XRN1, TMEM42, RPS9, DDX3X, DYNC1H1, MIER1, KIFC1, UCHL5, PRPS1, ACAT2, AKR1A1, IRF2, BRI3BP, RBAK, H3C4, CABCOCO1, PNPLA8, TOMM5, POLR3G, ZNF583, HACD3, GAPDH, NSD3, SELENOH, NDUFA1, SMARCC1, VAMP2, HSPA8, CBX1, ENTPD4, SAFB2, RAB4A, RAB14, ZNF609, RPL18, BRD2, RPS4X, GLS, C12orf76, THEMIS, NMI, PABPC4, RAPGEF1, SLC5A3, KPNA2, UQCC2, DKC1, SNRPF, CDCA8, PLA2G2C, CKS2, ZMAT3, MRPL18, SEPTIN9, GOLGA4, FABP5, SAAL1, NDUFB4, RBM4, MRPL14, NUSAP1, MYCBP2, MRFAP1L1, EIF1AX, HMGB2, SRSF5, PFDN6, COMMD6, PHB2, ERCC6L2, GPN3, NCBP2AS2, MAK16, MARCKSL1, VGF, CDC123, CENPX, ACAP1, RBBP7, YJU2B, NR2C1, PRDM8, MCM4, CEP85L, HJURP, CIRBP, SKA1, ZMYM4, NOVA1, B2M, RACK1, TNFSF10, HLA-E, TXNL4A, PSMD11, CYC1, PARP6, UBL7, RANBP2, ACP1, PJA2, TMCO1, EEF1A1, PRR3, RTRAF, PABPN1, ARHGEF7, PHF3, PHYKPL, SFXN1, MRPL33, MYC, HLA-C, UQCC1, KANSL1, HEXIM1, SLC30A9, SNRNP25, IER2, NDUFB8, RGCC, MINDY2, DUSP1, DUSP12, HNRNPA0, PLCG2, HEBP2, PHGDH, DGKE, ERCC1, MRPL35, TRAF5, GOLM2, TSPYL4, TROAP, EXOC7, LCOR, CCNL2, MGME1, HIKESHI, USP1, FANCI, CNOT2, STT3B, NDUFAF4, PIGG, UCP2, H1-0, ARHGDIB, BZW1, COA5, MTHFS, ID2, SON, PPP1R15A, EIF3K, IGFBP2, TMEM218, DSCC1, KGD4, PEX26, N4BP2L2, METTL26, MPHOSPH8, HMMR, RPS12, PGBD2, NUCLEOLIN, DEPDC1B, DHX30, MSMO1, TRAPPC6A, METAP2, ZNF318, BCAT1, CCT2, UPK3BL1, ARHGEF3, TSHZ1, CD200, C19orf25, PDLIM1, ZNF91, NCAPD2, POLR2H, TMX3, XAF1, SSR3, STRN3, CSPP1, ZBTB7A, PPA1, AGO3, ENOSF1, BIRC2, MON2, SPATC1L, XRCC5, SERTAD1, TUBA1B, SSBP1, SNRPD2, RPF1, RBMX, PTPN7, XPC, COPS3, LSM5, POLR2J, CD2AP, TTK, HSP90AA1, POC1A, TBCE, TUBA1A, SLC25A33, AIF1, VPS13C, RPS16, SPINK2, NPM1, HDGF, CBL, MT-ATP8, ZNF780B, UBN1, HEXA, KPNB1, PRC1, LCMT1, FBXW4, IFT80, PRDX2, EIF4A2, JMY, MTFP1, PPIH, LIMS1, KMT2B, TMEM167B, TUG1, MRPS24, LYRM7, MCM5, HSF1, ARID4A, NOL7, DCUN1D1, RTKN2, RNF145, TMEM258, RBM25, CHCHD2, MT-CO1, ELOC, PTMA, MT-CO2, SUPT5H, NUP37, BCAS2, CENPM, FKBP4, HES4, FGFR1, CD1E, TUBA1C, CCNA2, CYB561A3, RUBCNL, RPL23A, BRPF1, SNRPD1, RSL1D1, PRH1, TMEM160, DDHD1, APOO, IER3IP1, PANK3, ASF1B, CXCR4, CCT6A, INSIG1, IQGAP2, JRKL, PSMB10, NPEPPS, NET1, TAP1, BAG1, IPO5, PTPRA, C1orf50, RNF213, CCNL1, RAB4B, CLPTM1L, PARD6B, STK17B, EIF4G3, ARAP2, RPS23, CNPY3, JKAMP, CCNB2, SYNE2, SPEN, CASP6, UBE3A, SLC38A1, NDC80, SUMO2, MCUB, ZNF655, MTCH2, DBNDD2, BOLA2, HNRNPD, STIM2, GCNA, CDC6, TNFSF14, MT-ND6, BDP1, RPL5, PHB1, NCAPD3, ERG28, FKBP3, SMC1B, ARHGEF12, GIMAP7, GSTP1, PGM2, NSMCE3, SDHAF2, DNAJC19, C15orf40, ATP2B4, IFI16, UPF3A, RCSD1, HNRNPDL, GCC2, INTS6, NUDT15, ACOT7, RNF126, TNRC6C, DEGS1, PSMB7, HAT1, UFD1, INPP5E, WSB2, KHDRBS1, SHCBP1, MRPL27, FAM133B, H1-5, MALSU1, EID2B, TMSB10, PLRG1, COPS5, LSM2, NUTF2, DCAF8, ARL4C, MT-ND3, LMAN1, BSG, H1-3, VPS37B, MRPL39, POLD4, PPIA, GCSH, PEX39, CASP8, YBX3, RPL29, LARS1, BUB3, FANCD2, ANXA2R, H2AC11, MZT2A, ABHD17A, CENPF, RUBCN, RHOH, EVI2A, MRPL58, NCK1, MMAB, KMT2C, TBK1, GPI, YARS1, GRK3, NAE1, PPIL4, RCC2, BLOC1S1, TIMM10, TBCA, MRPL3, NOP16, SOD1, TRIM56, COX7C, MORF4L2, RRM1, CHI3L2, NUDT8, SINHCAF, MAPK1, GTF3C6, DDX55, VPS28, EMC9, SNRNP40, BLTP1, NIP7, GOLGA8B, NDUFA11, CHORDC1, GMFG, ALYREF, METRN, BRCA2, NDUFB11, HOMER3, PNO1, ZNF107, MRPL42, CD247, RPL22L1, HERC2, PPM1G, USP20, MRPL13, VPS53, CNBP, HRH2, PLK1, TM9SF3, WDR26, RASSF5, ATP6V0B, SASS6, TCF12, SLC25A4, TMEM230, COMMD4, INTS15, H3C2, AKT1S1, CAB39, RUVBL2, SPC25, TMSB4X, ID1, UHMK1, INTS1, DDX5, DNPH1, MPHOSPH10, ELP5, ARL6IP1, FAM50A, BIRC3, SMDT1, AIG1, CACYBP, BATF3, NME2, EP300, NDUFC1, EIF5A, NFAT5, KIF23, ATP2A3, DENR, HPGD, XRCC6, RRP7A, TXNL1, PNRC1, DBI, EIF3E, DNAJB1, H3C8, MBD1, LRRC59, ETFB, RPL39, VBP1, DEK, ASH1L, DHCR7, RAD51AP1, ZNF480, BUB1, PTPN22, MED13L, CSE1L, PTPN1, SCYL3, UBXN1, CDKN2AIP, SIT1, EBNA1BP2, TUT7, RPL3, LDHA, CMSS1, KRT10, CENPN, ANKLE2, ATIC, RAD21, RAB11B, ZNF644, ANKRD10, PI4KA, RPS5, SSR2, TOR1AIP2, RAD1, SPG7, FAF2, ORMDL1, PFKP, ZRANB2, BRCA1, H2AC6, PCMTD2, UBE2L3, CHD2, MRPL16, RPL36A, RAB2B, PRMT1, OAZ2, ANP32E, RHOF, CHCHD3, IL32, GGCT, RAG2, RSRP1, ZNF248, AKIRIN2, UCHL3, MAP3K2, ANKIB1, RPL24, PFN1, EXOSC8, HIGD2A, AARSD1, SECISBP2, TIMP1, MRPS16, ATOX1, PIK3R3, NRDC, MAD2L2, XCL1, ATAD5, USP47, PFDN4, DDIT4, MFSD11, RPL37, HDAC2, SLC35F5, PSMA3, TRIP13, SIGIRR, TPM3, TTLL3, NRROS, MMS22L, STAM2, CFAP20, NSA2, EFHD2, TMEM259, ASRGL1, PTTG1, ID3, RAB27A, RPS3, SMIM24, MAGOH, H4C3, ATF3, UFC1, ARHGAP15, ANP32B, ARPC1B, TSEN15, SAE1, ASPM, RPF2, TIMCC, HDIP1, STK10, SSBP4, PCMTD1, LAT, SECISBP2L, GZMA, SLAMF6, CCNT2, NAP1L1, SPINT2, PTEN, UBA2, CTNNA1, CLIC1, CITED2, TMA7, SF1, KDM3B, PRR11, CLK3, BTAF1, CD7, RPS2, ATXN7L3B, ZNF444, SCCPDH, CIP2A, RPL8, MRPL9, ZNF302, HSPH1, RPS14, CHD6, TKT, IL2, TCP1, ADD1, DERA, PALLD, BSDC1, CACUL1, FGFR1OP2, UBC, RPS13, KIF20B, MGAT2, SP3, CKLF, RAB21, TTC3, HNRNPF, KLHL28, NDUFS4, ATP5PO, POLR1F, CDCA4, UBE2S, HES1, PSMA4, CEP55, AIFM1, ATP5PD, ENO1, DBP, TRAF3IP3, NCKAP1L, COQ10B, PPID, C2CD3, HSPE1, ADA, RPA3, IARS1, HELLS, CAMK4, ADSL, USP34, FAT1, CSNK1G2, TOMM40, LMNB1, ZKSCAN1, CCSER2, LYPLA1, LDHB, CENPE, MOB1B, NUDCD2, RAB11A, METTL23, LNPEP, SRD5A3, ERH, RPL9, CFAP70, SMU1, PCNP, DDAH2, METTL9, ATAD2, GDF11, CEP63, PIGBOS1, SERPINB8, MTHFD1L, C1QBP, WDR74, TMEM128, TPRG1L, MB, PIK3R1, ARMC6, SDCCAG8, METTL5, LYPLAL1, OGA, NDUFB6, SURF1, PKN2, PSMA7, PCED1A, FNBP4, TPI1, CLSPN, CIAO2A, NUP107, MT-CYB, RGS16, LPIN2, SPTAN1, TSNAX, CD70, YIF1A, PSMA1, PFDN1, ACADVL, ZNF148, RPL7, TBC1D20, TMX1, ING4, DHFR, ILF2, CEP290, PCNA, ZNF280D, SMIM10L1, SNRPB, ACSF3, HAUS4, RPS20, SSBP2, NDUFS3, KLHL23, COMMD1, GIGYF2, SIRT7, SKP2, FAN1, ARID4B, BUB1B, DPP7, PSMC4, TMEM106C, NKTR, GPATCH4, EIF4A1, TOMM22, YBX1, TUBG1, NME4, CHAF1A, PDE7A, TFAM, SUPT4H1, RPL18A, SPAG7, ACTB, TMUB2, NAMPT, TARS1, HBS1L, CIRSR, YEATS4, MPLKIP, MDP1, VIRMA, GNPNAT1, RUNX1, MRPL1, AP2M1, CHAC2, ARPC2, CALM3, SSRP1, SRP9, MRPL52, LENG8, CMC2, HSP90AB1, NDUFA9, UROS, SCAI, RFC4, CKAP2, ZBED5, HMGN5, FEM1B, PCF11, HNRNPA2B1, BTG2, DCTPP1, ATP2B1, CD58, STMN1, SUB1, STRBP, IRF2BP2, MTPN, ARGLU1, PRDX4, C12orf57, FBXO5, VIM, FBL, SCG2, PPP6R1, ZNRD2, RILPL2, CDKN3, PPA2, PHF20, RPS29, SRM
